Source: Rummagene, which extracts columns of genes from supplementary tables. Genes are given as human symbols even where the study used another organism, and not in the table's order.

Genes (6): ACTB EGR1 MME MX1 PTPRC RORC
Column: peerj-12-18070-s001.docx-0-Gene_name

Genes (23): BST1 C1QB CCL2 CR1 CYBB EGR1 FCER1G FKBP5 FN1 FYN HLA-DRB1 IL4R MME MSR1 MX1 RORC SMAD5 SPP1 SYK TGFBI TGFBR2 TRAF5 ZBTB16
Column: peerj-12-18070-s004.xlsx-ROC-G-supplementary_Table_S4_Diagnostic_ROC_curves_analysis_of_DEGs_based_on_glomerulus_and_tubules_respectively; peerj-12-18070-s005.xlsx-glomeruli_DEGs-Unnamed_0; peerj-12-18070-s005.xlsx-glomeruli_DEGs-probe_id

Genes (23): ARG2 C1R C1S C2 CCL19 CCL5 CD9 CFD EGR1 FKBP5 HLA-DRB3 IFI16 IFI35 IL6R LITAF MME MRC1 MX1 RORC STAT1 TFRC THY1 ZBTB16
Column: peerj-12-18070-s004.xlsx-ROC-T-Predictor_Variable

Genes (22): ARG2 C1R C1S C2 CCL19 CCL5 CD9 EGR1 FKBP5 HLA-DRB3 IFI16 IFI35 IL6R LITAF MME MRC1 MX1 RORC STAT1 TFRC THY1 ZBTB16
Column: peerj-12-18070-s005.xlsx-renal_tubulointerstitium_DEGs-Unnamed_0; peerj-12-18070-s005.xlsx-renal_tubulointerstitium_DEGs-probe_id

Genes (15): C2 CCL19 CD9 CR1 EGR1 FCER1G FKBP5 HLA-DRB1 IL4R MME MX1 RORC STAT1 TGFBI ZBTB16
Column: peerj-12-18070-s005.xlsx-total_renal_DEGs-Unnamed_0; peerj-12-18070-s005.xlsx-total_renal_DEGs-probe_id

Genes (506): ABCB1 ABL1 ADA AHR AIRE APP ARG1 ARG2 ARHGDIB ATG10 ATG12 ATG16L1 ATG5 ATG7 ATM B2M B3GAT1 BATF BATF3 BAX BCAP31 BCL10 BCL2 BCL2L11 BCL3 BCL6 BID BST1 BST2 BTK BTLA C1QA C1QB C1QBP C1R C1S C2 C4BPA C5 C6 C7 C8A C8G C9 CAMP CARD9 CASP1 CASP10 CASP2 CASP3 CASP8 CCL11 CCL13 CCL15 CCL16 CCL18 CCL19 CCL2 CCL20 CCL22 CCL26 CCL3 CCL4 CCL5 CCL8 CCND3 CCR1 CCR10 CCR2 CCR5 CCR6 CCR7 CCR8 CCRL2 CD14 CD160 CD163 CD164 CD19 CD1A CD209 CD22 CD24 CD247 CD27 CD274 CD276 CD28 CD34 CD36 CD3D CD3E CD4 CD40 CD40LG CD44 CD46 CD48 CD53 CD55 CD58 CD59 CD6 CD70 CD74 CD79B CD80 CD81 CD82 CD83 CD86 CD8A CD8B CD9 CD99 CDH5 CDKN1A CEACAM1 CEACAM6 CEACAM8 CEBPB CFB CFD CFH CFI CFP CHUK CIITA CISH CLEC4A CLEC4E CLEC6A CLEC7A CLU CMKLR1 CR1 CRADD CSF1 CSF1R CSF2 CSF2RB CTNNB1 CTSC CTSG CTSS CUL9 CX3CL1 CX3CR1 CXCL1 CXCL10 CXCL11 CXCL12 CXCL2 CXCL8 CXCL9 CXCR1 CXCR2 CXCR3 CXCR4 CXCR6 CYBB DEFB1 DEFB103A DEFB103B DEFB4A DUSP4 EDNRB EGR1 EGR2 ELP1 ENTPD1 EOMES ETS1 FADD FAS FCAR FCER1G FCGR2A FCGR2B FCGRT FKBP5 FN1 FOXP3 FYN GATA3 GBP1 GFI1 GNLY GP1BB GPI GPR183 GZMA GZMB GZMK HAVCR2 HFE HLA-A HLA-B HLA-C HLA-DMA HLA-DMB HLA-DOB HLA-DPA1 HLA-DPB1 HLA-DQA1 HLA-DQB1 HLA-DRA HLA-DRB1 HLA-DRB3 HRAS ICAM1 ICAM2 ICAM3 ICAM4 ICAM5 ICOS ICOSLG IDO1 IFI16 IFI35 IFIH1 IFIT2 IFITM1 IFNA2 IFNAR1 IFNAR2 IFNB1 IFNG IFNGR1 IFNL2 IGF2R IKBKB IKBKE IKBKG IKZF1 IKZF2 IKZF3 IL10RA IL11RA IL12B IL12RB1 IL13 IL13RA1 IL15 IL16 IL17F IL18 IL18R1 IL18RAP IL1A IL1B IL1R1 IL1R2 IL1RAP IL1RN IL2 IL20 IL21 IL21R IL22 IL23A IL23R IL26 IL27 IL2RA IL2RB IL2RG IL3 IL32 IL33R IL36R IL4 IL4R IL5 IL6R IL6ST IL7 IL7R ILF3 IRAK1 IRAK2 IRAK3 IRAK4 IRF1 IRF3 IRF4 IRF5 IRF7 IRF8 IRGM ITGA2B ITGA4 ITGA5 ITGA6 ITGAE ITGAL ITGAM ITGAX ITGB1 ITGB2 ITLN1 ITLN2 JAK1 JAK2 JAK3 KCNJ2 KIR3DL1 KIR3DL2 KIR3DL3 KLRC1 KLRC2 KLRC4 KLRF1 KLRG2 KLRK1 LAIR1 LAMP3 LCK LCP2 LGALS3 LIF LILRA1 LILRA2 LILRA3 LILRA4 LILRA5 LILRA6 LILRB1 LILRB2 LILRB3 LILRB4 LILRB5 LITAF LTA LTB4R LTB4R2 LTBR LTF MAF MALT1 MAP4K1 MAP4K2 MAP4K4 MAPK1 MAPK11 MAPK14 MAPKAPK2 MARCO MASP1 MASP2 MBP MCL1 MIF MME MR1 MRC1 MSR1 MUC1 MX1 MYD88 NCAM1 NCF4 NFATC1 NFATC2 NFATC3 NFIL3 NFKB1 NFKB2 NFKBIA NFKBIZ NLRP3 NOD1 NOD2 NOS2 NOTCH1 NOTCH2 NT5E PAX5 PDCD1 PDCD2 PDGFB PDGFRB PECAM1 PIGR PLA2G2A PLA2G2E PLAAT4 PLAU PLAUR PML POLR1G POU2F2 PPARG PRDM1 PRF1 PRKCD PSMB10 PSMB5 PSMB7 PSMB8 PSMB9 PSMC2 PSMD7 PTAFR PTGER4 PTGS2 PTK2 PTPN2 PTPN22 PTPN6 PYCARD RAF1 RAG1 RAG2 RELA RELB RORC RTRAF S100A8 S100A9 S1PR1 SELE SELL SELPLG SERPING1 SIGIRR SKI SLAMF1 SLAMF7 SLC2A1 SMAD3 SMAD5 SOCS1 SOCS3 SPP1 SRC STAT1 STAT2 STAT3 STAT4 STAT5A STAT5B STAT6 STING1 SYK TAGAP TAL1 TAP1 TAP2 TAPBP TBK1 TBX21 TCF4 TCF7 TFRC TGFB1 TGFBI TGFBR1 TGFBR2 THY1 TICAM1 TIGIT TIRAP TLR1 TLR2 TLR3 TLR4 TLR5 TLR7 TLR8 TLR9 TNF TNFAIP3 TNFRSF10C TNFRSF13C TNFRSF14 TNFRSF17 TNFRSF1B TNFRSF4 TNFRSF8 TNFRSF9 TNFSF10 TNFSF11 TNFSF12 TNFSF13B TNFSF15 TNFSF4 TNFSF8 TOLLIP TP53 TRAF1 TRAF2 TRAF3 TRAF4 TRAF5 TRAF6 TYK2 UBE2L3 VCAM1 VTN XBP1 XCL1 XCR1 ZAP70 ZBTB16 ZEB1
Column: peerj-12-18070-s005.xlsx-matrics-Unnamed_0

Genes (6): EGR1 FKBP5 MME MX1 RORC ZBTB16
Column: peerj-12-18070-s005.xlsx-seven_DEGs_selected-probe_id

Genes (6): FKBP5 GAPDH MME MX1 RORC ZBTB16
Column: peerj-12-18070-s009.xlsx-analysis_dup2-gene_Name

Genes (5): FKBP5 MME MX1 RORC ZBTB16
Column: peerj-12-18070-s009.xlsx-analysis_dup2-Unnamed_21

Genes (7): ACTB FKBP5 GFM1 MME MX1 RORC ZBTB16
Column: peerj-12-18070-s009.xlsx-dup3-Gene_Name

Paper: PMC11412223
